Source: Rummagene, which extracts columns of genes from supplementary tables. Genes are given as human symbols even where the study used another organism, and not in the table's order.

Genes (140): ADAMTS15, AKAP5, ANKRD42, AP5S1, AQP7, ARL4C, ARMC5, ARMC6, ATXN7L2, BBS12, BCL6, BEND3, BRMS1L, CDC14A, CGAS, CITED2, CLCF1, COA7, CPLX1, CYTH2, DACT2, DBP, DEPTOR, DLL4, DMRTA2, DNAJB1, DUSP2, ENPP5, EPC2, ETAA1, FAM110C, FKRP, FOSB, FZD4, GADD45A, GAL, GINS3, GRAMD2B, GVQW3, HOXA1, HOXA13, HOXA3, HSPA8, HYCC2, IER5, IQCJ-SCHIP1, IRF1, IRF8, JARID2, KCTD15, LCA5, LMCD1, LNX1, LRIF1, MB21D2, MEPCE, METTL1, MIDEAS, MMP1, MPP3, MUC13, MYC, MYLIP, NALF2, NCOA5, NDUFAF4, NEDD9, NMI, NMNAT1, NOL6, NOP16, NOP56, NOS2, NR2F1, NUAK2, OSBPL7, PDX1, PDZK1, PER1, PIM1, PKNOX1, PLCXD2, PLD6, PLEKHH3, PLEKHM3, POGK, POLR1G, PPRC1, PRDM10, PRDM15, PRR22, PSAPL1, PTCH1, RAB30, RASA2, RFX1, RGL1, RIOX2, RIPK4, RND1, SERPINB8, SESN3, SKIDA1, SLC30A2, SLC6A9, SLC7A1, SMAD7, SOWAHB, SPTLC3, SRM, SRSF2, SRSF7, SYBU, TBC1D2, THSD4, TIFA, TIGD2, TMEM169, TNFRSF11B, TNFSF4, TRIB3, TRIM38, TSHZ1, TUFT1, UBIAD1, UGT1A1, URB2, USP2, UTP25, VDR, ZDHHC23, ZNF202, ZNF439, ZNF441, ZNF485, ZNF555, ZNF563, ZNF608, ZNF678, ZNF784
Column: msystems.00555-23-s0005.xlsx-hu_3h_vs_6h-gene_ID
Caption: the removal of genes changing in the uninfected controls (Fig. 2D; Tables S4 and **S5**)  msystems.00555-23-s0005.xlsxAll significant DEGs from all time points compared to 3 h for human samples  Click here for additional data file

Genes (140): ADAMTS15, AKAP5, ANKRD42, AP5S1, AQP7, ARL4C, ARMC5, ARMC6, ATXN7L2, BBS12, BCL6, BEND3, BRMS1L, CDC14A, CGAS, CITED2, CLCF1, COA7, CPLX1, CYTH2, DACT2, DBP, DEPTOR, DLL4, DMRTA2, DNAJB1, DUSP2, ENPP5, EPC2, ETAA1, FAM110C, FKRP, FOSB, FZD4, GADD45A, GAL, GINS3, GRAMD2B, GVQW3, HOXA1, HOXA13, HOXA3, HSPA8, HYCC2, IER5, IRF1, IRF8, JARID2, KCTD15, LCA5, LMCD1, LNX1, LRIF1, MB21D2, MEPCE, METTL1, MIDEAS, MMP1, MPP3, MUC13, MYC, MYLIP, NALF2, NCOA5, NDUFAF4, NEDD9, NMI, NMNAT1, NOL6, NOP16, NOP56, NOS2, NR2F1, NUAK2, OSBPL7, PDX1, PDZK1, PER1, PIM1, PKNOX1, PLCXD2, PLD6, PLEKHH3, PLEKHM3, POGK, POLR1G, PPRC1, PRDM10, PRDM15, PRR22, PSAPL1, PTCH1, RAB30, RASA2, RFLNA, RFX1, RGL1, RIOX2, RIPK4, RND1, SERPINB8, SESN3, SKIDA1, SLC30A2, SLC6A9, SLC7A1, SMAD7, SOWAHB, SPTLC3, SRM, SRSF2, SRSF7, SYBU, TBC1D2, THSD4, TIFA, TIGD2, TMEM169, TNFRSF11B, TNFSF4, TRIB3, TRIM38, TSHZ1, TUFT1, UBIAD1, UGT1A8, URB2, USP2, UTP25, VDR, ZDHHC23, ZNF202, ZNF439, ZNF441, ZNF485, ZNF555, ZNF563, ZNF608, ZNF678, ZNF784
Column: msystems.00555-23-s0005.xlsx-hu_3h_vs_6h-gene_name

Genes (132): AGMO, AKAP5, ALAD, AMOT, ANKRD42, ARHGAP45, ARMC5, ARPC4, ATF5, BBS12, BBS4, BCL6, BDH2, BTN2A2, BYSL, C1orf122, CDC14A, CDS1, CEP70, CITED2, CLMN, CNNM2, COBL, CPLX1, CRACR2A, CSTF2, CYLD, DHX34, DHX37, DKC1, DNAJB1, DNAJB6, DOP1B, DYNC2LI1, EARS2, ECI2, ECM2, EXOSC4, FAM171A1, FSD1L, FZD4, FZD5, GAB2, GADD45A, GCA, GDF7, GNRH2, GPR157, HIC2, HNRNPAB, HOXA1, HSD17B11, HSPA9, HSPB1, IRF1, LCA5, LRP11, LRP4, LYPD6, MARCHF1, MEGF9, MEPCE, MIDEAS, MMP1, MUC13, NAT10, NETO2, NEURL1B, NFATC2, NFKB1, NFKB2, NME1, NMNAT1, NOC4L, NOP16, NUCLEOLIN, OTOG, PARD6B, PARVB, PDE4DIP, PDZD7, PELI2, PER1, PES1, PEX3, PGAM5, PGCKA1, PHLDB2, PLEKHH3, PNO1, POLR1B, POLR3K, POTEF, PSAPL1, PUM3, PUS1, RABEPK, RGL1, RIGI, RIOX2, RND1, RPP40, RWDD2A, RXYLT1, SAMD4A, SFXN3, SFXN4, SGCB, SGK1, SH2D2A, SHROOM3, SLC25A42, SLC4A8, SMAD7, SORBS2, SPSB1, SRR, SSX2IP, TBC1D2, THSD4, TIFA, TLCD1, TNFSF4, TRIM38, UBXN8, URAD, VDR, WDR19, WWC2, ZC4H2, ZNF439, ZNF608
Column: msystems.00555-23-s0005.xlsx-hu_3h_vs_12h-gene_ID

Genes (131): AGMO, AKAP5, ALAD, AMOT, ANKRD42, ARHGAP45, ARMC5, ARPC4, ATF5, BBS12, BBS4, BCL6, BDH2, BTN2A2, BYSL, C1orf122, CDC14A, CDS1, CEP70, CITED2, CLMN, CNNM2, COBL, CPLX1, CRACR2A, CSTF2, CYLD, DHX34, DHX37, DKC1, DNAJB1, DNAJB6, DOP1B, DYNC2LI1, EARS2, ECI2, ECM2, EXOSC4, FAM171A1, FSD1L, FZD4, FZD5, GAB2, GADD45A, GCA, GDF7, GNRH2, GPR157, HIC2, HNRNPAB, HOXA1, HSD17B11, HSPA9, HSPB1, IRF1, LCA5, LRP11, LRP4, LYPD6, MEGF9, MEPCE, MIDEAS, MMP1, MUC13, NAT10, NETO2, NEURL1B, NFATC2, NFKB1, NFKB2, NME1, NMNAT1, NOC4L, NOP16, NUCLEOLIN, OTOG, PARD6B, PARVB, PDE4DIP, PDZD7, PELI2, PER1, PES1, PEX3, PGAM5, PGCKA1, PHLDB2, PLEKHH3, PNO1, POLR1B, POLR3K, POTEF, PSAPL1, PUM3, PUS1, RABEPK, RGL1, RIGI, RIOX2, RND1, RPP40, RWDD2A, RXYLT1, SAMD4A, SFXN3, SFXN4, SGCB, SGK1, SH2D2A, SHROOM3, SLC25A42, SLC4A8, SMAD7, SORBS2, SPSB1, SRR, SSX2IP, TBC1D2, THSD4, TIFA, TLCD1, TNFSF4, TRIM38, UBXN8, URAD, VDR, WDR19, WWC2, ZC4H2, ZNF439, ZNF608
Column: msystems.00555-23-s0005.xlsx-hu_3h_vs_12h-gene_name

Genes (580): AADAC, ABAT, ABCA5, ABCC9, ACAD11, ACADSB, ACAT2, ACKR3, ACOT7, ACOX3, ACSS1, ADAMTS15, ADAMTS6, ADGRG7, ADH4, ADPRM, AGR2, AGXT2, AHNAK, AHRR, AHSA1, AIMP2, AJUBA, AKAP5, AKR1B10, ALDH3B1, ALPK2, ALPP, AMOTL1, ANK2, ANKRD33B, ANKRD37, ANKRD42, ANXA6, ANXA9, APOBEC3C, AQP11, AQP7, ARG2, ARHGAP28, ARHGAP45, ARHGDIB, ARHGEF18, ARHGEF4, ARL14, ARL4C, ARL4D, ARMC6, ARMC9, ASAH2, ASPA, ASPDH, ATG16L2, ATP1B2, ATP8A1, AVEN, AXL, B3GNT7, B4GALNT1, BACE1, BAG2, BAIAP2, BAIAP3, BBOX1, BBS12, BCAS1, BCAS4, BIRC3, BIRC7, BMF, BOLA3, BRCA2, BRSK1, BSN, BTN1A1, BTN2A2, BTNL8, C1QL1, C1orf21, C2CD4A, C3orf70, C4orf33, C6, CACHD1, CACNA1G, CACNG4, CADM1, CAMKK1, CAPN13, CAPN8, CASKIN1, CASZ1, CAV2, CBARP, CCDC126, CCDC136, CCDC141, CCDC159, CCDC170, CCDC77, CCDC85C, CCDC87, CCN1, CCND3, CCSER1, CD302, CD320, CD3G, CD99, CDC14A, CDK18, CDK20, CDNF, CDON, CEACAM1, CEACAM20, CENPI, CENPQ, CEP41, CFAP69, CHCHD7, CHST9, CHTF8, CITED2, CITED4, CLDN19, CNTN4, COL12A1, COL1A1, COL4A5, COXFA4L3, CPLX1, CPNE8, CRISPLD2, CRPPA, CRY1, CRYL1, CTNNBIP1, CTSS, CX3CL1, CXCL2, CYLD, CYP2C19, CYP2U1, CYP4V2, CYP51A1, CYS1, DAO, DBP, DDIT3, DEF6, DENND3, DEPDC7, DGKQ, DHDH, DNAJC6, DOCK9, DOK3, DPCD, DPY19L1, DUSP1, DUSP9, DYNC2LI1, DYSF, EBF3, EBF4, EBP, ECM2, EFNB3, EFR3B, EHD1, ELMO1, EML6, EMP1, EMP3, ENDOD1, ENPP3, ENPP7, ENTPD2, EPPK1, ERAP2, ERCC6L, ERICH4, ETNK2, EVI5L, EXT1, FABP1, FADS2, FADS6, FAIM, FAM110C, FAM151A, FAM174A, FASTKD1, FBLN2, FBXL16, FCHSD1, FGD3, FGFBP3, FIRRM, FLNC, FLVCR2, FNDC4, FNTB, FOSB, FOXO4, FRMD4B, FRMD5, FRS3, FSTL3, FTCD, FZD4, FZD5, GABRA2, GADD45A, GADD45B, GALNT12, GAS2, GBP2, GDF15, GDF7, GDPD2, GEM, GINS3, GLDN, GLTP, GNAZ, GNRH2, GPAT3, GPRC5B, GPRC6A, GPX2, GRID1, GRIN3B, GUCA2B, GVQW3, H1-5, H2AC4, H2BC14, H2BC17, H2BC18, H3C10, HABP4, HAPLN3, HBEGF, HDIP1, HEATR5A, HERC3, HILPDA, HIVEP2, HMGN5, HMMR, HOXA1, HOXA3, HOXC4, HS6ST2, HSD17B14, HSD17B7, HSD3B7, HSPA8, HSPB1, HSPH1, HTR1D, HYCC2, ID2, IDE, IER5, IFT22, IFT81, IGDCC4, IGFBP1, IGFBP4, IL21R, INTS13, IQCE, IQCJ-SCHIP1, IRF1, IRX5, ISG20, ITGA2, ITGA7, ITGB2, ITIH2, IYD, JCAD, JDP2, JPH2, JPH3, KAZN, KCNAB2, KCNE3, KCNJ8, KCNK15, KCTD15, KHK, KIAA0040, KIAA0319, KIF26A, KIF7, KIFC2, KIFC3, KLB, KLF2, KLK1, KREMEN1, LAMA1, LAMB2, LAPTM5, LBH, LCA5, LDHD, LEAP2, LGR5, LHPP, LIMK2, LIN9, LIPC, LMCD1, LOX, LPCAT2, LRFN1, LRRC3, LRRC75A, LYPD6, LYRM9, MAFF, MAP3K14, MAP3K8, MAP4K2, MAPKBP1, MARK4, MASP1, MBLAC2, MCAM, MEF2C, MEGF6, METTL3, MICALL2, MIDEAS, MKKS, MMP1, MOK, MORN2, MRO, MRPL15, MSR1, MUC12, MUC13, MYCN, MYLIP, N4BP2L1, NAAA, NBPF10, NBPF19, NBPF3, NCAPG, NCKAP5L, NCMAP, NDRG4, NEDD9, NETO2, NEURL1B, NFE2, NFKB2, NKAIN4, NMB, NME1, NMNAT1, NOL4L, NOS2, NPC1L1, NPNT, NQO1, NR1H4, NR1I3, NR4A1, NRN1, NT5DC4, NUAK2, NUGGC, NUMBL, OGFRL1, OSBPL7, OTUD1, OXT, PABIR3, PADI2, PALM, PARD6B, PARM1, PARVB, PBX1, PCNA, PCP4L1, PCSK4, PCSK5, PDZD7, PDZK1, PELI3, PER1, PER2, PGAP3, PHLDB2, PIR, PITPNM3, PKIG, PLA2G15, PLA2G2A, PLAC8, PLCXD2, PLEKHA4, PLEKHH3, PLEKHM3, PMEL, PMEPA1, POTEF, PPP1R3G, PPP2R3A, PRDM1, PRDM10, PRSS23, PRSS35, PRX, PTPRS, PTPRU, PUS10, QTRT1, RAB12, RAB31, RAB40B, RABEPK, RAPGEFL1, RASGEF1B, RASSF4, RBM14, RCAN1, REEP2, REL, RELL1, RENBP, RFX1, RGL1, RHBG, RHOBTB2, RHOD, RHPN1, RILPL2, RIMS4, RND1, RRAGD, RSPH1, RUBCNL, RXYLT1, S100A11, SARM1, SCAMP5, SCARA3, SCRN2, SEMA6C, SERPINB8, SERPINI1, SESN3, SFRP5, SFXN3, SFXN4, SGCB, SGMS2, SGTB, SH2B2, SH2D2A, SH3BGRL, SH3PXD2B, SKIDA1, SLC16A10, SLC17A4, SLC20A1, SLC22A11, SLC22A31, SLC23A3, SLC25A29, SLC25A42, SLC27A1, SLC30A10, SLC35G1, SLC41A1, SLC4A8, SLC5A1, SLC5A11, SLC6A9, SLC8B1, SLCO1A2, SLX4IP, SMAD7, SMIM1, SMIM10, SOCS3, SORCS2, SORL1, SOX8, SPAG1, SPEG, SPSB1, SPTBN4, SPTLC3, SRM, SSX2IP, STARD13, STC1, STPG1, SUGCT, SULT1A1, SYNGR1, TAGLN, TAMALIN, TBC1D4, TCEA2, TENT5B, TESK2, THNSL1, TIAM1, TICRR, TIFA, TIMM21, TIPARP, TLN2, TLR2, TMCC1, TMEM151A, TMEM169, TMEM170B, TMEM176B, TMEM185A, TMEM25, TMEM63C, TNFRSF12A, TNFSF4, TNNC1, TPD52L1, TPPP, TPST2, TRIM2, TRIM62, TSHZ1, TSPAN18, TSPAN4, TSPYL4, TSTD1, TTK, TTYH2, TUFT1, TXNDC5, UAP1L1, UBTD1, UGT1A6, URAD, USH1G, USP2, UTP20, VDR, VGLL3, VIPR1, VSIR, VSNL1, WDR19, WDR91, WIPF3, WNT11, WTIP, WWC1, XPA, XPOT, ZBTB46, ZFYVE28, ZNF275, ZNF441, ZNF554, ZNF555, ZNF608, ZNF697, ZNF853
Column: msystems.00555-23-s0005.xlsx-hu_3h_vs_24h-gene_id

Genes (579): AADAC, ABAT, ABCA5, ABCC9, ACAD11, ACADSB, ACAT2, ACKR3, ACOT7, ACOX3, ACSS1, ADAMTS15, ADAMTS6, ADGRG7, ADH4, ADPRM, AGR2, AGXT2, AHNAK, AHRR, AHSA1, AIMP2, AJUBA, AKAP5, AKR1B10, ALDH3B1, ALPK2, ALPP, AMOTL1, ANK2, ANKRD33B, ANKRD37, ANKRD42, ANXA6, ANXA9, APOBEC3C, AQP11, AQP7, ARG2, ARHGAP28, ARHGAP45, ARHGDIB, ARHGEF18, ARHGEF4, ARL14, ARL4C, ARL4D, ARMC6, ARMC9, ASAH2, ASPA, ASPDH, ATG16L2, ATP1B2, ATP8A1, AVEN, AXL, B3GNT7, B4GALNT1, BACE1, BAG2, BAIAP2, BAIAP3, BBOX1, BBS12, BCAS1, BCAS4, BIRC3, BIRC7, BMF, BOLA3, BRCA2, BRSK1, BSN, BTN1A1, BTN2A2, BTNL8, C1QL1, C1orf21, C2CD4A, C3orf70, C4orf33, C6, CACHD1, CACNA1G, CACNG4, CADM1, CAMKK1, CAPN13, CAPN8, CASKIN1, CASZ1, CAV2, CBARP, CCDC126, CCDC136, CCDC141, CCDC159, CCDC170, CCDC77, CCDC85C, CCDC87, CCN1, CCND3, CCSER1, CD302, CD320, CD3G, CD99, CDC14A, CDK18, CDK20, CDNF, CDON, CEACAM1, CEACAM20, CENPI, CENPQ, CEP41, CFAP69, CHCHD7, CHST9, CHTF8, CITED2, CITED4, CLDN19, CNTN4, COL12A1, COL1A1, COL4A5, COXFA4L3, CPLX1, CPNE8, CRISPLD2, CRPPA, CRY1, CRYL1, CTNNBIP1, CTSS, CX3CL1, CXCL2, CYLD, CYP2C19, CYP2U1, CYP4V2, CYP51A1, CYS1, DAO, DBP, DDIT3, DEF6, DENND3, DEPDC7, DGKQ, DHDH, DNAJC6, DOCK9, DOK3, DPCD, DPY19L1, DUSP1, DUSP9, DYNC2LI1, DYSF, EBF3, EBF4, EBP, ECM2, EFNB3, EFR3B, EHD1, ELMO1, EML6, EMP1, EMP3, ENDOD1, ENPP3, ENPP7, ENTPD2, EPPK1, ERAP2, ERCC6L, ERICH4, ETNK2, EVI5L, EXT1, FABP1, FADS2, FADS6, FAIM, FAM110C, FAM151A, FAM174A, FASTKD1, FBLN2, FBXL16, FCHSD1, FGD3, FGFBP3, FIRRM, FLNC, FLVCR2, FNDC4, FNTB, FOSB, FOXO4, FRMD4B, FRMD5, FRS3, FSTL3, FTCD, FZD4, FZD5, GABRA2, GADD45A, GADD45B, GALNT12, GAS2, GBP2, GDF15, GDF7, GDPD2, GEM, GINS3, GLDN, GLTP, GNAZ, GNRH2, GPRC5B, GPRC6A, GPX2, GRID1, GRIN3B, GUCA2B, GVQW3, H1-5, H2AC4, H2BC14, H2BC17, H2BC18, H3C10, H3C2, HABP4, HAPLN3, HBEGF, HDIP1, HEATR5A, HERC3, HILPDA, HIVEP2, HMGN5, HMMR, HOXA1, HOXA3, HOXC4, HS6ST2, HSD17B14, HSD17B7, HSD3B7, HSPA8, HSPB1, HSPH1, HTR1D, HYCC2, ID2, IDE, IER5, IFT22, IFT81, IGDCC4, IGFBP1, IGFBP4, IL21R, INTS13, IQCE, IRF1, IRX5, ISG20, ITGA2, ITGA7, ITGB2, ITIH2, IYD, JCAD, JDP2, JPH2, JPH3, KAZN, KCNAB2, KCNE3, KCNJ8, KCNK15, KCTD15, KHK, KIAA0040, KIAA0319, KIF26A, KIF7, KIFC2, KIFC3, KLB, KLF2, KLK1, KREMEN1, LAMA1, LAMB2, LAPTM5, LBH, LCA5, LDHD, LEAP2, LGR5, LHPP, LIMK2, LIN9, LIPC, LMCD1, LOX, LPCAT2, LRFN1, LRRC3, LRRC75A, LYPD6, LYRM9, MAFF, MAP3K14, MAP3K8, MAP4K2, MAPKBP1, MARK4, MASP1, MBLAC2, MCAM, MEF2C, MEGF6, METTL3, MICALL2, MIDEAS, MKKS, MMP1, MOK, MORN2, MRO, MRPL15, MSR1, MUC12, MUC13, MYCN, MYLIP, N4BP2L1, NAAA, NBPF10, NBPF19, NBPF3, NCAPG, NCKAP5L, NCMAP, NDRG4, NEDD9, NETO2, NEURL1B, NFE2, NFKB2, NKAIN4, NMB, NME1, NMNAT1, NOL4L, NOS2, NPC1L1, NPNT, NQO1, NR1H4, NR1I3, NR4A1, NRN1, NT5DC4, NUAK2, NUGGC, NUMBL, OGFRL1, OSBPL7, OTUD1, OXT, PABIR3, PADI2, PALM, PARD6B, PARM1, PARVB, PBX1, PCNA, PCP4L1, PCSK4, PCSK5, PDZD7, PDZK1, PELI3, PER1, PER2, PGAP3, PHLDB2, PIR, PITPNM3, PKIG, PLA2G15, PLA2G2A, PLAC8, PLCXD2, PLEKHA4, PLEKHH3, PLEKHM3, PMEL, PMEPA1, POTEF, PPP1R3G, PPP2R3A, PRDM1, PRDM10, PRSS23, PRSS35, PRX, PTPRS, PTPRU, PUS10, QTRT1, RAB12, RAB31, RAB40B, RABEPK, RAPGEFL1, RASGEF1B, RASSF4, RBM14, RCAN1, REEP2, REL, RELL1, RENBP, RFX1, RGL1, RHBG, RHOBTB2, RHOD, RHPN1, RILPL2, RIMS4, RND1, RRAGD, RSPH1, RUBCNL, RXYLT1, S100A11, SARM1, SCAMP5, SCARA3, SCRN2, SEMA6C, SERPINB8, SERPINI1, SESN3, SFRP5, SFXN3, SFXN4, SGCB, SGMS2, SGTB, SH2B2, SH2D2A, SH3BGRL, SH3PXD2B, SKIDA1, SLC16A10, SLC17A4, SLC20A1, SLC22A11, SLC22A31, SLC23A3, SLC25A29, SLC25A42, SLC27A1, SLC30A10, SLC35G1, SLC41A1, SLC4A8, SLC5A1, SLC5A11, SLC6A9, SLC8B1, SLCO1A2, SLX4IP, SMAD7, SMIM1, SMIM10, SOCS3, SORCS2, SORL1, SOX8, SPAG1, SPEG, SPSB1, SPTBN4, SPTLC3, SRM, SSX2IP, STARD13, STC1, STPG1, SUGCT, SULT1A1, SYNGR1, TAGLN, TAMALIN, TBC1D4, TCEA2, TENT5B, TESK2, THNSL1, TIAM1, TICRR, TIFA, TIMM21, TIPARP, TLN2, TLR2, TMCC1, TMEM151A, TMEM169, TMEM170B, TMEM176B, TMEM185A, TMEM25, TMEM63C, TNFRSF12A, TNFSF4, TNNC1, TPD52L1, TPPP, TPST2, TRIM2, TRIM62, TSHZ1, TSPAN18, TSPAN4, TSPYL4, TSTD1, TTK, TTYH2, TUFT1, TXNDC5, UAP1L1, UBTD1, UGT1A6, URAD, USH1G, USP2, UTP20, VDR, VGLL3, VIPR1, VSIR, VSNL1, WDR19, WDR91, WIPF3, WNT11, WTIP, WWC1, XPA, XPOT, ZBTB46, ZFYVE28, ZNF275, ZNF441, ZNF554, ZNF555, ZNF608, ZNF697, ZNF853
Column: msystems.00555-23-s0005.xlsx-hu_3h_vs_24h-gene_name

Genes (23): AMOT, ARL4C, BCAS4, BEND3, CCND3, CDC14A, CITED2, CPLX1, EHD1, EPC2, FZD4, JARID2, LCA5, MSR1, MYC, MYLIP, NOP16, PDZD7, PPRC1, REEP2, RFX1, VDR, ZNF608
Column: msystems.00555-23.nxml--Time_after_infection_hours

Paper: PMC10654110
